Paper: PMC9180688
Source: Rummagene, which extracts columns of genes from supplementary tables. Genes are given as human symbols even where the study used another organism, and not in the table's order.

Column: ijms-23-05933.nxml--Target_Protein
Genes (8): ACTB ATXN3 CS GAPDH MAP1LC3A MFN2 OPA1 VDAC1
